Paper: PMC9797337
Source: Rummagene, which extracts columns of genes from supplementary tables. Genes are given as human symbols even where the study used another organism, and not in the table's order.

Column: jci-133-163235-s084.xlsx-Sheet1-Gene
Caption: Supplemental data set 3
Genes (8): LFNG, NOTCH1, NUMBL, NUMB, RBPJL, DLL1, NOTCH2, NOTCH3
